Paper: PMC12262871
Gene lists read by software from the paper's tables and supplementary files (Rummagene). Names were converted to human gene symbols, whatever the organism studied; row order is not kept.

Column: pone.0328002.s001.xlsx-Sheet1-PANoptosis_Genes
Genes (508): ACIN1, ADD1, AIFM1, AIFM3, AKT1, AKT2, AKT3, ALOX15, ANKH, ANKRD13C, ANXA1, APAF1, APC, APIP, APP, APPL1, ARHGAP10, ATF3, ATM, AVEN, AVPR1A, BAD, BAK1, BAX, BBC3, BCAP31, BCL10, BCL2, BCL2L1, BCL2L10, BCL2L11, BCL2L2, BGN, BID, BIK, BIRC2, BIRC3, BMF, BMP2, BMX, BNIP3L, BRCA1, BRMS1, BTG2, BTG3, C1QBP, CAMK2A, CAMK2B, CAMK2D, CAMK2G, CAPN1, CAPN2, CARD8, CASP1, CASP10, CASP2, CASP3, CASP4, CASP5, CASP6, CASP7, CASP8, CASP9, CAV1, CCNA1, CCND1, CCND2, CD14, CD2, CD38, CD44, CD69, CDC25B, CDH1, CDK2, CDKN1A, CDKN1B, CDKN2A, CEACAM5, CEACAM6, CFLAR, CHEK2, CHMP1A, CHMP1B, CHMP2A, CHMP2B, CHMP3, CHMP4A, CHMP4B, CHMP4C, CHMP5, CHMP6, CHMP7, CHP1, CHP2, CHUK, CLSPN, CLU, CREBBP, CRYBA1, CSF2RB, CTH, CTNNB1, CYBB, CYCS, CYLD, DAP, DAP3, DAPK1, DAPK2, DAPK3, DBNL, DCC, DCN, DDIT3, DFFA, DFFB, DIABLO, DNAJA1, DNAJC3, DNM1L, DPYD, DSG1, DSG2, DSG3, DSP, DYNLL1, DYNLL2, E2F1, EBP, EGR3, EIF2AK2, ELANE, EMP1, ENDOD1, ENDOG, ENO2, ERBB2, ERBB3, EREG, ETF1, EXOG, F2, F2R, FADD, FAF1, FAS, FASLG, FDXR, FEZ1, FNTA, FTH1, FTL, GADD45A, GADD45B, GAS2, GCH1, GLUD1, GLUD2, GLUL, GNA15, GPX1, GPX3, GPX4, GSDMD, GSDME, GSN, GSR, GSTM1, GUCY2D, GZMB, H1-0, H1-1, H1-2, H1-3, H1-4, H1-5, H2AB1, H2AB2, H2AB3, H2AC1, H2AC11, H2AC12, H2AC13, H2AC14, H2AC15, H2AC16, H2AC17, H2AC18, H2AC19, H2AC20, H2AC21, H2AC25, H2AC4, H2AC6, H2AC7, H2AC8, H2AJ, H2AX, H2AZ1, H2AZ2, HGF, HMGB1, HMGB2, HMOX1, HSP90AA1, HSP90AB1, HSPB1, IER3, IFITM3, IFNA1, IFNA10, IFNA13, IFNA14, IFNA16, IFNA17, IFNA2, IFNA21, IFNA4, IFNA5, IFNA6, IFNA7, IFNA8, IFNAR1, IFNAR2, IFNB1, IFNG, IFNGR1, IFNGR2, IGF2R, IGFBP6, IKBKB, IKBKG, IL18, IL1A, IL1B, IL1R1, IL1RAP, IL3, IL33, IL3RA, IL6, IRAK1, IRAK2, IRAK3, IRAK4, IRF1, IRF2, IRF9, ISG20, ITGA5, ITGB1, JAK1, JAK2, JAK3, JMJD7-PLA2G4B, JUN, KPNA1, KPNB1, KRT18, LEF1, LGALS3, LMNA, LMNB1, LUM, LY96, MACROH2A1, MACROH2A2, MADD, MAGED1, MAP3K14, MAP3K7, MAPK1, MAPK10, MAPK3, MAPK8, MAPK9, MAPT, MCL1, MGMT, MLKL, MMP2, MTOR, MYBBP1A, MYD88, NEDD9, NEFH, NFKB1, NFKBIA, NGF, NLRP3, NMT1, NOTCH1, NTRK1, NTRK2, OCLN, OMA1, OPA1, PAK1, PAK2, PARP2, PARP3, PARP4, PDCD4, PDGFRB, PDK4, PEA15, PGAM5, PIK3CA, PIK3CB, PIK3CD, PIK3CG, PIK3R1, PIK3R2, PIK3R3, PIK3R5, PKP1, PLA2G4A, PLA2G4B, PLA2G4C, PLA2G4D, PLA2G4E, PLA2G4F, PLAT, PLCB2, PLEC, PLPPR4, PMAIP1, PPIA, PPID, PPP1R13B, PPP2R5B, PPP3CA, PPP3CB, PPP3CC, PPP3R1, PPP3R2, PPT1, PRF1, PRKACA, PRKACB, PRKACG, PRKAR1A, PRKAR1B, PRKAR2A, PRKAR2B, PRKCD, PRKCQ, PRKX, PSEN1, PSEN2, PSMA1, PSMA2, PSMA3, PSMA4, PSMA5, PSMA6, PSMA7, PSMA8, PSMB1, PSMB10, PSMB11, PSMB2, PSMB3, PSMB4, PSMB5, PSMB6, PSMB7, PSMB8, PSMB9, PSMC1, PSMC2, PSMC3, PSMC4, PSMC5, PSMC6, PSMD1, PSMD10, PSMD11, PSMD12, PSMD13, PSMD14, PSMD2, PSMD3, PSMD4, PSMD5, PSMD6, PSMD7, PSMD8, PSMD9, PSME1, PSME2, PSME3, PSME4, PSMF1, PTK2, PTRH2, PYCARD, PYGB, PYGL, PYGM, RARA, RBCK1, RELA, RETSAT, RHOB, RHOT2, RIPK1, RIPK3, RNASEL, RNF103-CHMP3, RNF31, ROCK1, RPS27A, SAT1, SATB1, SC5D, SEM1, SEPTIN4, SFN, SHARPIN, SIK1, SLC20A1, SLC25A31, SLC25A4, SLC25A5, SLC25A6, SMAD7, SMPD1, SNAI2, SOD1, SOD2, SPATA2, SPATA2L, SPTAN1, SQSTM1, SRC, STAT1, STAT2, STAT3, STAT4, STAT5A, STAT5B, STAT6, STK11, STK24, STK26, TAP1, TFDP1, TFDP2, TGFB2, TGFBR3, TICAM1, TICAM2, TIMP1, TIMP2, TIMP3, TJP1, TJP2, TLE1, TLE5, TLR3, TLR4, TNF, TNFAIP3, TNFRSF10A, TNFRSF10B, TNFRSF10C, TNFRSF10D, TNFRSF12A, TNFRSF1A, TNFSF10, TOP2A, TP53, TP53BP2, TP63, TP73, TRADD, TRAF2, TRAF5, TRPM7, TSC2, TSPO, TXNIP, TYK2, UACA, UBA52, UBB, UBC, UNC5A, UNC5B, USP21, VDAC1, VDAC2, VDAC3, VIM, VPS4A, VPS4B, WEE1, XIAP, YWHAB, YWHAE, YWHAG, YWHAH, YWHAQ, YWHAZ, ZBP1, ZNF304
